Paper: PMC11250264
Gene lists read by software from the paper's tables and supplementary files (Rummagene). Names were converted to human gene symbols, whatever the organism studied; row order is not kept.

Column: 41588_2024_1801_MOESM6_ESM.xlsx-Signatures-Gene_Signatures_employed_in_the_study
Genes (22): MUCL3, SLC1A3, TFF2, MUC1, NKX6-3, CYP4F11, CRISP2, CDH6, CRISP3, CEL, LOC102723407, CPN2, C1orf141, SLC37A2, C6orf58, ALPI, CELA2B, GRK1, ADH4, UCN3, REG1A, ROS1

Column: 41588_2024_1801_MOESM6_ESM.xlsx-Signatures-Unnamed_1
Genes (40): HOXB9, TEDDM1, GDF6, FGF20, TMPRSS13, JAKMIP2, NRXN1, GABRG3, BEX4, HOXB8, FEM1A, HOXB7, IRX4, HOXB6, DPYSL4, SLC34A2, SERPINA1, GXYLT2, PAX2, KLHL30, CDHR1, MYL3, OSR2, C1QL2, RGS8, SELENOV, LGR6, SLC24A2, FGF19, GSDMC, PRR9, SYNDIG1, PRL, HOXC8, KLK6, LBX1, DEFA1, CYP2E1, IRX2, FABP6

Column: 41588_2024_1801_MOESM6_ESM.xlsx-Signatures-Unnamed_2
Genes (223): GPX2, TLR4, CD14, NOXO1, SLC44A2, ZNF703, S100A6, CTSH, VIM, HSPA1B, FOSL1, ARL14, STX11, CXCL10, LRG1, CAP2, ICAM1, PLCD3, ITGB4, LDLR, EREG, TRIM15, HMOX1, SPP1, RGS19, DDAH1, TRIM40, ABCB1, TNFRSF1B, MDM2, TGFBI, FMNL2, MUC3A, GPR137B, AKR1B10, FABP5, SEMA7A, TNFAIP3, GPNMB, MSN, GCNT3, TNFAIP8, HCAR2, PPIC, ZMAT3, ETV5, AP1S3, VNN1, ITGA2, CAMSAP2, MRAS, CELF2, CAPN5, TSPAN4, CLDN1, TMEM184C, C6orf141, BAIAP2L2, HSPA2, CKAP2, WWTR1, FHL2, CD68, S100A14, MSANTD3, ITGAV, ACSM3, TINAGL1, SERPINB9, CCN2, PAQR8, KLF7, SLC39A10, KIFC3, GTSE1, CA2, KRT23, ITPRIPL2, ABI3, SLCO4A1, VAMP5, ANXA1, IL17RE, TCIRG1, PLEKHS1, SYT8, NFKBIA, MISP3, CXCL2, MUC4, RBMS1, RACK1, GLIPR1, RAB15, SLC60A1, LAPTM5, KCNN4, HLA-DQB1, CLU, KRT18, CXCL5, CWH43, P2RY2, CAMKK1, PTGS2, LGALS1, RHOD, AVPI1, EMP2, ENDOD1, EPS8L1, TNNI2, PHLDA1, DAPK1, PIERCE1, TNS4, TNFSF9, CRYBG1, NFE2L3, FUT2, ARHGAP44, SLC19A2, NOS2, MST1R, ENAH, RALGAPA2, GASK1B, MTCL1, WFDC2, TIMP2, SCEL, FKBP9, FLNA, ANXA3, ILDR1, SH3BGRL2, LCN2, PHLDA2, EPHA4, SULF2, CCDC92, CCL2, CKB, LAMA3, GADD45B, SOCS3, ZNF296, INKA2, SAMD5, SMIM33, ANXA5, PLAU, TNNT2, TRAM2, CXCL9, ALCAM, DYRK3, ARL4C, GCNT1, ARHGEF4, FXYD3, LPCAT4, ERCC5, PLAUR, EPHA2, TGM2, PIMREG, TSPAN6, BOK, SLPI, CLDN4, HLA-G, IL33, TMEM43, PPL, RUNX1, AKR1B1, BASP1, EYA2, RIPK2, KRT15, IFITM3, HYAL1, TNIP3, TUBA1A, CXCL1, RAB11FIP5, ID2, CLIC3, CA12, S100A4, EMP1, EPOP, HSPB1, SLC7A5, ICA1, CGNL1, GATM, SORL1, TCIM, OAS1, IRF1, PDZK1IP1, EPN3, GJB3, CXCL16, CNN2, PMEPA1, HSPH1, NFKBIZ, P2RY6, IL1RN, FFAR4, PSRC1, OSBPL5, CLCA4, PLK2, MYH9, CAVIN3, CD44, SPATA6, TNF, MSLN

Column: 41588_2024_1801_MOESM6_ESM.xlsx-Signatures-Unnamed_3
Genes (364): PSRC1, SCN2B, IMPDH2, EVL, TIFA, RASL11B, TRIM44, IFT122, ZNF397, KCNQ1, WWP1, WDR35, POGLUT1, SNX10, TMEM209, RNF43, UTRN, RPRD1A, BCL7A, PLS3, PRELP, FADS1, GREB1, STK39, ZNF496, XRCC5, KIF12, MYC, DCTD, IGFBP4, KLHL24, PLXNB1, DMPK, DYNC2H1, NAP1L1, PPM1F, APCDD1, ALMS1, AXIN2, FARP1, DDB2, CDCA7L, POLI, CSAD, TIMELESS, DCT, SHISA2, ARHGEF28, NT5C3B, ADRA2A, SLC19A2, GLRX, LANCL1, ZNF566, CDK6, PLPP3, ZNF587B, LYSMD2, CYP2E1, PSMD3, FSTL1, ATG16L2, PNPLA7, HUNK, SLC16A13, TTC21B, ACVR2B, RAD51B, ZFP90, ESAM, CDC42EP1, FGD1, TCAF1, VNN1, VAV3, ACSM3, KLHL23, KIF20A, PRPS2, PLA2G4A, DACH1, LGR5, NSMF, WWTR1, ORC1, ILF3, ZRANB3, ARHGEF4, RGS12, FMNL2, ENGASE, PHF20, TGIF1, TEAD2, PLEKHB1, TGIF2, KANK1, SMOC2, AQP4, MECOM, SOX4, HMBOX1, IFFO2, NAPEPLD, NR2E3, CIT, GKAP1, CABCOCO1, WDR90, ZBTB12, MFGE8, SLC27A2, MIA, PAICS, PBX1, PTPRO, ZBTB25, ISYNA1, CES1, TBC1D19, SPAG5, RASSF5, COASY, ASPM, IL17RD, GPRASP3, SLC39A10, YAP1, TCAF2, KRT23, SRL, AQP1, CASP12, SPATA24, AFAP1L1, ZNF618, SGK1, NEDD4, PDE8B, RNF32, SORBS2, PIERCE2, PPP1R9A, ZNF12, KCNE3, MCC, TMEM9, MAN2A2, BCL2, TIAM1, GRB7, GRK3, RGCC, ANGPT2, PHLDB2, TCF7, ZC3HAV1L, CLCA4, RCCD1, GEMIN8, MIS18BP1, PELI2, TNFRSF19, TFPI, CEP192, NIN, S100PBP, NAV1, LPAR6, ZNF292, FGFR4, SLCO3A1, SLC44A2, SECTM1, MSI1, TRIM37, PDE3B, CTTNBP2, UNG, TIPE1, RASA3, CSNK1E, APP, PRKD3, CYP27B1, SORCS2, NFIA, CLIC6, ZNF704, CKAP2, PRRC2B, DTL, MYO1B, ASCL2, ZNF503, KLHL8, CDCA7, TRIM32, RHOBTB3, SPIDR, TRIM24, TMEM237, DDO, MARVELD1, CC2D2A, POGK, LARGE1, ETV6, PRPF40B, KYAT3, TNS3, ARL4C, ENTREP3, CD44, FRAS1, HDAC11, MEX3A, CIITA, ZNF552, EPHB3, TNS4, GABBR1, ARHGAP39, EFNA4, LAMB3, NOTCH2, FAM216A, AFAP1, TEX9, TBC1D9, IFITM3, ATP11A, GINS1, FAM171A1, ZFHX3, SOX9, CITED4, SYCN, SDC4, SPICE1, ALDH7A1, IRF2BP2, TMEM132A, RASSF4, TUBB2B, CA12, TLR2, CD320, GAS6, ZNF318, MAGED1, FBXO21, EHF, HIRIP3, CGNL1, ELL3, ATM, CLCA1, PCK2, SLC23A3, PHC1, ZMYM1, CDO1, TMEM131L, CCDC18, SORD, ESPL1, CLU, IFITM2, SMARCD3, ZNRF3, AK7, CENPF, ERI2, TSPAN5, POLE, LCP1, RDH16, ZNF48, ZNF462, NRTN, ACOT1, TNFSF10, MCM8, SEMA3B, PTPRM, PDGFA, SLC12A2, DAPK2, LRIG1, PALB2, RGMB, MLH3, GPER1, MPZL1, ESRRG, MIF, SLC14A1, OLFM4, CNN3, PLCE1, TXNDC16, IRS1, DTX4, NEMP1, PRSS23, SMPX, POLD1, AGR3, SESN3, HEMGN, QSOX2, TTC23, LECT2, MYCL, MDN1, SMO, FZD2, CBX6, NRN1, MPP3, CPN1, CERS6, IMMP2L, NRG4, SOAT1, PHLPP1, CACHD1, MPZL3, CSTPP1, HMGA2, ELMO1, HAUS4, ZBTB38, RHBDF1, PICALM, PCDH8, NFIC, PDS5B, FZD7, NOTCH1, LIMK2, SFRP5, EMP2, LIPT2, BCKDHB, FHDC1, NOD1, PXYLP1, TBC1D4, BRCA2, ATR, PRKACB, BLNK, PRIMPOL, MLXIP, EPHA4, GPLD1, SESTD1, TTPA, PTPRS, XXYLT1, GRAMD1A, SEMA7A

Column: 41588_2024_1801_MOESM6_ESM.xlsx-Signatures-Unnamed_4
Genes (607): MMP2, NXN, RAB8B, CPZ, MAFB, RASSF8, FLVCR2, TPSB2, GNG11, CHI3L1, PPM1M, MMP19, SLC15A3, FZD4, TMEM47, FLRT2, TSPAN4, CCN4, B3GALNT1, ATP2B4, CSDC2, IRAK3, CDK14, HMCN2, ARL4C, SLC1A3, DIPK2B, THSD7A, VIM, HTRA3, ENTPD1, RBMS3, CSF1, UGCG, GNAO1, CD40, KCNS3, SYT11, COL8A2, LILRA6, LAIR1, HACD4, ICAM5, TRO, MEIS2, TLR6, IGSF6, SCPEP1, LAMA4, MGAT3, CHIT1, TNC, PSCA, GNG2, SAMD11, GLI1, VCAM1, HCST, EMILIN1, VGLL3, KCTD12, CCR1, ATP8B4, EHD3, FCGR2A, MS4A6A, PALMD, ITGA1, CPED1, COL6A2, TREM2, SNCA, PALM2AKAP2, DNAAF9, LRRK2, ABCA1, IGFBP7, SETBP1, MUC16, KIF1A, ZEB2, AFAP1L1, LMO2, A4GALT, GREM1, PRICKLE2, RHOJ, MAGEH1, CTSL, LTBP2, CPNE5, MDGA1, ZNF543, RNF150, EVI2A, SRGAP2, FCGR2B, IGFBP6, TRPV2, FAM20A, ATP10A, GREM2, AKR1B1, CEP170, LUM, ARHGAP10, PEG3, ZEB1, TGM2, SVEP1, SPSB1, CCDC69, PDGFC, PDE5A, AQP1, HLA-DOA, ITGAM, MOXD1, RELN, TEK, MXRA5, PLXNC1, PDE10A, TTC7A, CCDC88A, DEGS1, LMO4, FCN1, COL6A1, VSTM4, BOC, FGD6, DZIP1, SHISAL1, CADM3, ADCYAP1, DSEL, TIAM1, CCL2, GZMA, CD302, FGF2, KIFC3, CD4, PNMA1, TGFBR1, C1QB, TENM4, NHSL2, TMTC1, HSPA6, GPR68, SHE, NOTCH4, C1R, HEG1, PDPN, GIMAP4, ARHGEF6, KLHL5, CFH, IGDCC4, LY96, LRRC32, TIMP2, MAP3K12, SSC5D, CYBRD1, RFTN1, RARRES2, SV2B, CAVIN1, CSMD2, ISLR, EFEMP2, MS4A7, ADGRL4, SOX5, RUNX2, CD109, LAMP5, FAP, PAPPA, PLEKHH2, PTGIS, FCGR2C, HERPUD1, CLIC2, FGFR1, TWIST2, IL6ST, SYNE1, PLXDC2, GJA1, COL4A3, RARB, SFMBT2, EMP3, ARHGAP20, HDAC9, RASSF2, GIMAP6, RGS2, C3orf80, KIAA1755, EYA4, PDGFRA, HAVCR2, TRPC1, CSRP2, ELMO1, GALNT15, SIRPA, ROBO1, TMOD1, FLI1, THBD, FCER1G, TSHZ2, COLEC12, RAB31, GYPC, CHST3, PDCD1LG2, KANK3, MSN, TFEC, APBB1, C1QA, PRICKLE1, PAPLN, OLFML2B, RBMS1, BTK, EFEMP1, ZNF304, MITF, VSIR, HPGD, WDR17, SLC8A1, TUBB6, ZDBF2, MDFIC, ADGRA2, NRP1, IGFBP3, RARRES1, DENND5B, LBH, IKZF2, SORCS2, PAG1, CD163, NDN, GPX8, EVL, SLC9A9, RUNX1T1, LAMA2, BCAT1, COMP, HAPLN3, MEIS1, MCC, NR3C1, SELENOM, BCL6, HLX, GGT5, DCLK1, FZD1, FMO2, CCDC8, GIMAP8, SERPING1, HHIPL1, ZNF626, FAM20C, SLC16A7, ZNF671, TSHZ3, GUCY1B1, GPR183, EFS, HYCC1, ADAMTS10, GPC6, ZNF264, CLMP, SELPLG, PLEKHO1, CYRIA, EVC2, GIMAP1, SPI1, PCDH9, ADA2, FBLN5, CYP7B1, TRIB2, COL14A1, GASK1A, NLRP1, DOK5, ZNF521, AIF1, C1S, NNMT, COL8A1, COL22A1, CMKLR1, FIBIN, ENOX1, CILP, CCL11, CHST2, KIZ, DOK2, HGF, ITGB2, A2M, SPART, NXPE3, FBLN1, UCHL1, THBS2, BMP6, VNN1, CTSK, ZNF667, VASN, DSE, CADM1, MERTK, TENM2, FRMD6, HTRA1, C3AR1, ENPP2, MMRN1, TP53INP1, RAB7B, SLC31A2, ACKR1, SLC2A5, PRRX1, STEAP4, LGALS1, GAB3, MYO5A, LIPA, SRGAP2B, GDF7, COL3A1, DCHS1, APBB1IP, CCR2, PLEKHO2, STON1-GTF2A1L, CALHM5, RGCC, GPNMB, MAN1A1, CLIP4, CYS1, EBF3, NIBAN1, TIMP3, RAB34, MIA, SLAMF7, EPHA3, HLA-DMB, SLA, FGF7, LAPTM5, CDH23, WWTR1, P2RX7, RORA, ADAMDEC1, GIMAP7, C1QC, RAI14, WIPF1, CLEC14A, CSF1R, TIPE3, SNAI2, COL6A3, BICC1, JCAD, DZIP1L, STAB2, EPB41L4A, APOE, FBN1, TMEM140, ANXA5, TSPYL5, IFFO1, BNC2, MEF2C, KMO, CERS4, KRABD3, PIK3CG, PLA2G7, RNF180, FMNL3, FXYD6, CNRIP1, SGCD, ABCA6, NLGN2, MPDZ, TBC1D9, CPXM2, PIP4K2A, TRPS1, DCN, CLVS2, PEA15, SCN7A, SLC43A3, TLR8, GAS7, C3, HMCN1, VWF, PXDC1, COL5A2, PTPRZ1, IGF1, CD180, GCNT2, GNB4, CDIP1, JAM2, HIC1, FNDC1, TWIST1, NFATC1, KCNK6, SELP, PRELP, VSIG4, ST8SIA4, CDH11, CLEC2B, MPEG1, POU2F2, LIFR, NFAM1, RRAD, RRAGD, PBX3, CMTM3, APOL3, LAYN, STAT4, FSTL1, DUSP5, TRANK1, LRRC8C, CCND3, CD14, ATP8B2, AMOTL1, SLFN12, IFI30, NRXN2, CHRDL1, PTAFR, GLT8D2, RAMP1, PDE7B, KAT2B, DDR2, GUCY1A1, PMP22, NCKAP1L, MAF, PTGER3, F2R, DNM1, EGR2, SRGAP2C, CD86, GSDME, GLIS2, HCLS1, DOCK10, KCNN3, NTN1, CCR5, SLIT2, ANTXR1, DOCK3, GBP4, AKT3, S1PR1, BHLHE41, SEMA3D, EVC, CD68, CPA3, SOAT1, GLI2, STON1, CSGALNACT2, GLI3, GPR34, EVI2B, CCDC80, TYROBP, ALDH1L2, GFPT2, MRC2, IL4I1, LGI2, CHST11, PKIA, HLA-DPA1, MAN1C1, GPR176, CD84, ASPN, JAM3, ZNF385D, SLAMF8, FILIP1L, NALF1, PER3, ADAMTS12, FAM184A, MXRA8, KCNK2, PDGFRB, PTGDS, OSMR, LAX1, DPYD, PCDH7, ADAM12, AASS, MMP9, ADGRL2, PECAM1, GAS1, TAFA5, RGL1, SLFN11, TCF4, NRP2, TMEM204, CYBB, CD53, FLT1, RFLNB, STOM, ETS1, QKI, COPZ2, LRRC37A2, TENM3, IL1R1, CD93, DTX1, MRC1, GPRC5B, FPR3, RHOQ, MS4A4A, IGFBP5, MRAS, IKBIP, BASP1, BIRC3, SMARCD3, CITED2, ZNF354C, VCAN, ZNF518B, CAV2, SRGN, ZIK1, CNNM1, ABCG2, STOX2, SLC7A7, EBF4, APOB, OLFM1, ZNF154, HOPX, NOX4, CPEB4, SPARCL1, RIMKLB, FGL2, ALDH1A3, CEP85L, SDC2, DEPP1, SLC22A17

Column: 41588_2024_1801_MOESM6_ESM.xlsx-Signatures-Unnamed_5
Genes (222): GPR39, QTRT1, HOXB5, CDCA7, B3GNT3, ARSL, CYP2J2, CHDH, GALNT6, TSEN2, SLC44A4, SPPL2B, MPST, EPHB2, SHH, DUSP8, LRP4, ADGRG1, RAB17, DSP, GPR35, TESC, POU5F1B, NAALADL2, EPPK1, MST1R, GYG2, GLYATL1, PTPRD, ADGRA3, PLPP2, ENTPD2, FERMT1, MAP3K21, SOX4, AXIN2, CLIC1, HES1, PTPN3, CFTR, SHROOM1, KRT18, MYEOV, ZDHHC23, EPHB3, TMEM63A, MEST, WNK2, GPX2, PKP3, FAAH, VWA2, ARSD, ME3, SH3TC2, TST, ZNF774, SACK1F, RORC, DMTN, PIGZ, BICDL2, CXCL3, SLC25A10, RHPN1, PMFBP1, FHDC1, SP5, B4GALNT3, NEBL, SORD, GPSM2, TNFRSF11A, FAM227A, PLCB4, CRACR2A, WDR77, ARHGAP8, IL20RA, PPM1H, HES6, GSTP1, EPS8L3, BSPRY, LGR5, ENPP3, SHANK2, FGFRL1, OXGR1, DDR1, NGEF, ASCL2, ACTR3C, WNK4, CMTM4, GLB1L2, DAGLA, STARD10, LARGE2, USH1C, EPS8L2, ADORA2B, SELENBP1, ZNF511, PROX1, GJB1, PRRC2A, GRIN2B, HOXB6, KIF12, ARHGAP44, VARS1, TFCP2L1, ELMO3, PLEKHG6, CSKMT, HNF1A, NXPE4, GALE, SEMA3F, OPLAH, C9orf152, TMEM184A, SPRY4, ETS2, LLGL2, ID1, KIAA1549, NOX1, DDC, MAP7, SOWAHB, KCNQ1, SH3BP4, REPIN1, RUBCNL, RBBP8NL, CDX1, TOP1MT, SPAG1, CRIPTO, NFE2L3, SAPCD2, MYO7B, SOX9, SLC39A5, CLDN2, GSTO2, TRPM5, ETV4, SERINC2, HUNK, STX3, BEND3, CRB3, SLC25A6, ST14, DUSP18, CKB, POF1B, PRDX5, TGFBI, CD24, VIL1, TNS4, REPS2, PRR15, D2HGDH, MACROD1, CCNI2, AIFM3, IMPDH2, SPNS2, SLC12A2, NBEAL2, NEU4, TESMIN, GDF15, CEMIP, PPARG, HOXB9, HNF1B, HOOK1, TTPA, FGFR4, TRIM2, ACSL5, CLCN2, ZNRF3, RNF5, TRABD2A, ZNF69, STAP2, AHCY, IGFL4, GGH, HOXA7, SLC35E4, PLXNB1, SMIM22, A1CF, CD320, GAL3ST2, RNF43, KCNE3, CLDN3, GPR15LG, NCKAP5, STEAP3, ABR, SATB2, LFNG, PITX2, GPT2, PTPRN2, HOXB8, ACY1, CXADR, CES3, NKD1, ARHGEF38, CAMSAP3

Column: 41588_2024_1801_MOESM6_ESM.xlsx-Signatures-Unnamed_6
Genes (200): F3, LDLR, MEFV, CYBB, TNFSF9, HAS2, SLC7A2, RGS16, NPFFR2, NDP, CXCR6, KLF6, TNFRSF9, FFAR2, KCNJ2, RNF144B, CCL2, CSF1, GP1BA, HBEGF, IL1R1, CD70, LCP2, EREG, TLR2, BEST1, C5AR1, CSF3R, ROS1, KIF1B, CXCL9, CDKN1A, CCL7, CD82, CCL24, HRH1, IFNAR1, CD55, IL12B, ABI1, SCN1B, P2RY2, SLC4A4, IL15RA, ATP2B1, IRAK2, PSEN1, TIMP1, PDPN, HIF1A, TLR1, RTP4, IL18R1, MARCO, EMP3, NLRP3, SLAMF1, OPRK1, PVR, SLC7A1, SLC31A2, CD14, CSF3, CCL17, IL15, CD69, PTPRE, VIP, MEP1A, RAF1, BTG2, CXCL8, LIF, EBI3, GCH1, IFITM1, IL7R, ICAM1, ITGA5, OSM, C3AR1, NMUR1, TNFRSF1B, ACVR1B, GNA15, ADORA2B, PTAFR, LAMP3, MYC, PDE4B, HPN, EIF2AK2, SLC1A2, SELE, SLC28A2, LYN, STAB1, TACR3, SCARF1, SGMS2, RASGRP1, ATP2C1, ABCA1, IL10RA, CXCL10, RELA, NAMPT, RHOG, IRF7, SELENOS, CX3CL1, SPHK1, CCR7, MXD1, CD48, TAPBP, OSMR, PIK3R5, AQP9, LY6E, FZD5, SERPINE1, CCL22, FPR1, PTGER4, RIPK2, PROK2, IL10, ADM, OLR1, ITGB8, TLR3, CALCRL, P2RX4, MET, RGS1, PLAUR, GABBR1, EDN1, ATP2A2, IL18, IL6, IL1B, LPAR1, GPR132, NFKBIA, SELL, BST2, SRI, DCBLD2, INHBA, PTGIR, IRF1, AHR, MSR1, TNFAIP6, MMP14, NFKB1, CD40, IL4R, LTA, P2RX7, BDKRB1, CMKLR1, CLEC5A, IL18RAP, PTGER2, ITGB3, TNFSF10, ADGRE1, KCNA3, NOD2, AXL, APLNR, TPBG, ACVR2A, IL1A, ICOSLG, CHST2, NMI, SLC31A1, LCK, TACR1, TNFSF15, IL2RB, PCDH7, KCNMB2, CCL20, ADRM1, IFNGR2, CXCL11, ICAM4, CXCL6, GPC3, SEMA4D, GPR183, CCL5, CCRL2, GNAI3, SLC11A2

Column: 41588_2024_1801_MOESM6_ESM.xlsx-Signatures-Unnamed_7
Genes (42): MAML1, NUMB, NOTCH4, HDAC11, NCOR2, TCF7, FRAT1, ADAM17, HEY1, NKD1, HDAC2, PPARD, DKK1, GNAI1, WNT1, NOTCH1, AXIN1, AXIN2, HEY2, DLL1, CSNK1E, WNT5B, PSEN2, PTCH1, NCSTN, FZD8, JAG1, HDAC5, CUL1, MYC, CTNNB1, DKK4, FZD1, DVL2, TP53, KAT2A, LEF1, CCND2, SKP2, JAG2, RBPJ, WNT6

Column: 41588_2024_1801_MOESM6_ESM.xlsx-Signatures-Unnamed_8
Genes (301): PTPN14, CLCA4, CCDC68, KRT7, SPTSSB, CISH, DNAH2, BASP1, MRC1, CCN2, EMP2, GNGT2, EHD2, CAV2, PCSK6, FABP3, KRT18, PLAU, HPCAL4, PALLD, LMO7, ENTREP1, MYOF, KLF6, SLC5A5, SEMA3C, ADAMTS15, OAS3, ZNF185, PRND, LDHD, DUSP14, WNT7A, ACOT9, ID2, ARC, DUSP9, APOL2, PSCA, MSLN, RBMS1, ADAMTSL4, ARHGAP40, PARD6B, SLC7A3, TREX2, SLC12A4, CALCB, TEAD4, HDAC7, CXCL16, BMP2, TAMALIN, PRRG4, SLAMF9, CAVIN1, KLHL13, NIBAN1, PTPN21, S100A11, LAMA5, CCDC120, AKR1B10, PDLIM2, NXPE3, F3, CIDEC, ILDR2, SLC25A43, IRGM, ANKRD35, RASSF8, TRPM6, TUFT1, ZFP57, CLIC3, MAPK11, SYT8, LIAT1, WWC1, TIMP2, ISX, SUSD2, GCNT1, CAPN2, STEAP2, MAP6, CDKN1C, RHOD, CA2, KIFC3, CCDC9B, TDRP, USP18, IFIT1B, CSRNP1, ARHGAP23, ARNT2, LAMA3, PALM2AKAP2, PHF11, ID3, NT5E, BEX1, PHLDA1, EMP3, CLU, SLC35E4, LAMC2, ZFP37, EPHA2, PMP22, NPNT, LHFPL2, TENT5B, DUSP10, XAF1, RRAD, SLC25A48, ECEL1, CRYAB, SH3TC1, PDZK1IP1, CCN1, KRT80, AGTPBP1, IL33, FHIP1A, CXCL10, ISG15, ANXA1, SERPINB9, BICD1, MYCBPAP, AREG, ADAM8, RND1, ITGB6, EMP1, SLC9A4, CLIC4, TM4SF1, AHNAK, PIM1, MMP23B, UNC13D, AJUBA, EPOP, ANO1, PEAR1, AMOTL1, OMP, TMEM237, CD55, BTN1A1, ADM, FLNA, AMOTL2, PPP1R15A, TM4SF4, S100A4, SYDE1, NID1, JDP2, DERL3, THBS1, GJB4, SLC7A11, WTIP, FOSL1, STON1, TCEAL7, HMOX1, PPP1R18, SORBS2, GLIS2, CAVIN3, FGF19, RNF39, SYNPO2L, RNF208, ISG20, PLAUR, PPP1R2B, EPN3, NRIP3, S1PR2, RBPMS, TPM2, ZMYND15, MUCL3, STK32C, TINAGL1, ADM2, CYP1A1, WFDC2, RIN1, AKAP5, PRSS23, S100A14, LGALS3, SYT16, VANGL1, PTRH1, KLRG2, FGD3, CLCF1, PRL, SAMD9L, PAK6, PPL, DUSP1, PHLDA2, RRAS2, GJB3, CAMK1, MRAS, DDX60, ARHGAP22, CAPN5, CRIP2, WWC2, H3C13, SMTNL2, H1-4, KLF4, ARHGAP29, VNN1, RSAD2, CFAP157, WWTR1, SGK2, LATS2, PPP1R9A, ACOX2, SH3TC2, CHRNB1, ARL4C, SLC5A6, EDN1, HSPA1A, HBEGF, CCL20, ANXA3, GPRC5A, NR4A1, ZBP1, SYT12, CGNL1, ILDR1, MACF1, OXCT2, PCOLCE, DOK2, NBL1, FBXO24, SERTAD4, DLK2, MARCHF3, BCAM, IER3, MDFI, ATF3, LAMB2, LRRFIP1, PMAIP1, STX11, LAMB3, P2RX2, ANXA8L1, PLK2, MYO1C, RIN3, TULP2, OSBPL5, FOS, ID1, CYSRT1, MAB21L4, IFIT3, PLAT, ABCC5, IL1RN, MX1, S100A6, MBOAT1, GML, SPON1, GADD45B, YAP1, TLN2, ATP11A, CDH16, STBD1, CNN2, ARHGEF17, ABHD2, PHLDB2, JAG2, TGM1, VGLL3
